Paper: PMC12485669
Gene lists read by software from the paper's tables and supplementary files (Rummagene). Names were converted to human gene symbols, whatever the organism studied; row order is not kept.

Column: CAS-116-2750-s004.xlsx-B_sicircCDYL_DEG_GO_analysis-Genes
Genes (28): ATL3, CAPZA1, CCR6, CD164, CIAO2A, DCAF12, DCLRE1A, LRP2, LSM5, MAPKAPK3, MTHFD2, MTMR6, MZT1, NDUFB2, OSTM1, PARP1, PPCS, PPID, RAB22A, RDH11, RDX, SLC25A32, SPOPL, TAX1BP1, THUMPD1, TMBIM4, TMEM65, UHMK1

Column: CAS-116-2750-s003.xlsx-A_RBP_motifs_on_circCDYL-Unnamed_6
Genes (106): A1CF, ANKHD1, CNOT4, CPEB1, CPEB2, CPEB4, DAZ3, DAZAP1, EIF4G2, ELAVL4, ENOX1, ESRP1, ESRP2, EWSR1, FMR1, FUBP1, FUBP3, FXR1, FXR2, G3BP2, HNRNPA0, HNRNPA1, HNRNPA1L2, HNRNPA2B1, HNRNPC, HNRNPCL1, HNRNPD, HNRNPDL, HNRNPF, HNRNPH1, HNRNPH2, HNRNPK, HNRNPL, HNRNPLL, HNRNPM, HNRNPU, IGF2BP1, IGF2BP2, IGF2BP3, ILF2, KHDRBS1, KHDRBS2, KHDRBS3, KHSRP, LIN28A, MBNL1, MSI1, NUP42, PABPC1, PABPC3, PABPC4, PABPC5, PABPN1, PABPN1L, PCBP1, PCBP2, PCBP3, PCBP4, PRR3, PTBP1, PTBP3, PUF60, QKI, RALY, RBFOX1, RBM15B, RBM22, RBM24, RBM28, RBM3, RBM41, RBM42, RBM45, RBM46, RBM47, RBM4B, RBM5, RBM6, RBMS1, RBMS2, RBMS3, SAMD4A, SART3, SF1, SFPQ, SNRNP70, SNRPA, SRSF1, SRSF10, SRSF11, SRSF2, SRSF4, SRSF5, SRSF7, SRSF8, SRSF9, TAF15, TIA1, TRA2A, TUT1, YBX1, YBX2, ZC3H10, ZC3H14, ZCRB1, ZNF326

Column: CAS-116-2750-s003.xlsx-C_Overlap_AS_circCDYL_hnRNPL-Gene_ID
Genes (1221): ABCB9, ABHD10, ABHD18, ABHD3, ABI2, ABITRAM, ABLIM1, ABRAXAS1, ACACB, ACAD10, ACAD8, ACBD3, ACD, ACOX3, ACSS2, ACTR3B, ACVR1B, ADAM15, ADAM32, ADAMTS13, ADCY1, ADGRA2, ADK, ADSL, AFDN, AFG1L, AGBL2, AGO2, AHCTF1, AHI1, AHSA1, AK2, AK7, AK9, AKAP10, AKAP17A, ALDH1B1, ALKBH6, AMD1, AMN1, AMOT, ANAPC10, ANAPC15, ANAPC16, ANK1, ANK3, ANKAR, ANKEF1, ANKIB1, ANKMY1, ANKRD11, ANKRD13C, ANKRD26, ANKRD34B, ANKRD36, ANKRD36B, ANKRD52, ANKS3, ANXA2, AP1G1, AP1M2, APC, APPL1, AREL1, ARFGEF2, ARHGAP8, ARHGEF10L, ARHGEF7, ARHGEF9, ARIH1, ARIH2, ARL15, ARMC10, ARMCX2, ARRB2, ARV1, ASCC1, ASCC2, ASXL1, ATAD2, ATAD3B, ATG13, ATG7, ATG9A, ATL2, ATOX1, ATP2A1, ATP2C1, ATP5F1B, ATP6AP1, ATR, ATXN7L2, AZI2, BAG1, BANP, BAZ2B, BBIP1, BBS4, BBX, BCAS3, BCAT2, BCL2L11, BCL2L13, BCL2L2-PABPN1, BCS1L, BDH1, BDP1, BECN1, BIN3, BIRC5, BKGD, BLOC1S6, BLTP3B, BLVRB, BMP7, BNIPL, BORA, BRCC3, BRD10, BRD7, BRF1, BRI3, BRIP1, BROX, BTBD9, BTD, BTG3, C11orf58, C2CD2L, C2CD5, C2orf42, C2orf92, CACNA1H, CADM1, CADPS2, CALU, CAMK2B, CAMK2G, CAMKK1, CAMLG, CAMSAP2, CANT1, CARD14, CARD8, CARF, CARHSP1, CARNMT1, CASD1, CASP3, CASP8AP2, CATSPERB, CATSPERG, CBY1, CCDC15, CCDC150, CCDC191, CCDC7, CCDC78, CCDC83, CCDC91, CCDC93, CCHCR1, CCNJ, CCNL2, CCNYL1, CCSER1, CD151, CD320, CDADC1, CDC14B, CDC25A, CDC42BPA, CDC42BPG, CDC7, CDCA7, CDH26, CDK20, CDK5RAP2, CDPF1, CDYL, CENPE, CENPK, CENPM, CENPX, CEP162, CEP164, CEP170, CEP20, CEP290, CEP350, CEP44, CEP57, CEP57L1, CEP70, CEP76, CERCAM, CFAP20DC, CHAF1A, CHD9, CHEK2, CHFR, CHM, CHPF2, CHST8, CHTOP, CIAO3, CILK1, CIMAP3, CNOT10, CNOT2, CNOT8, COA8, COG5, COG6, COL11A2, COL9A3, COMMD3, COMMD9, COP1, COPS7B, COQ5, CPNE1, CPS1, CREB1, CREB3L4, CRELD1, CREM, CROCC, CRTC1, CSNK1D, CSNK1E, CSPP1, CTC1, CTDSPL2, CTNND1, CTNS, CUL1, CUL5, CUL7, CUX1, CWF19L1, CXXC1, CXXC5, CYBC1, CYLD, CYP20A1, CYRIB, DAG1, DBI, DBN1, DBNL, DCAF15, DCAF16, DCAF5, DCLRE1C, DCP2, DCUN1D4, DDHD1, DDIAS, DDX17, DDX43, DDX5, DDX50, DDX55, DDX6, DECR1, DEMA1, DENND10, DENND3, DENND4A, DEPDC1B, DEPDC4, DERL1, DESI1, DGKD, DGKH, DHRS11, DHRS12, DHRSX, DHTKD1, DHX29, DHX35, DHX57, DIAPH2, DLG1, DMKN, DNAH14, DNAJA3, DNAJB14, DNAJB6, DNAJC19, DNAJC4, DNASE1L1, DNMT1, DNMT3A, DOC2A, DOK7, DPAGT1, DPCD, DPF2, DPH5, DPP8, DPP9, DPY19L1, DPY19L3, DRAM1, DRC10, DRC4, DRC8, DSE, DYM, DYRK1A, E2F7, ECHDC1, ECSIT, EDC3, EDRF1, EEF1D, EEF2KMT, EFHC1, EIF2AK4, EIF2D, EIF3H, EIF4A1, EIF4G1, ELMOD3, ELP4, EMC3, EMID1, ENOSF1, ENPEP, ENPP1, ENTPD6, EPB41, EPB41L1, EPS8L1, EPS8L2, ERBIN, ERCC1, ERCC6, ERMARD, ERN1, ESCO2, ETHE1, EXD2, EXO5, EXOC2, EXOSC3, EXOSC8, F3, FAHD1, FAM114A2, FAM177A1, FAM184A, FAM193A, FAM204A, FAM227B, FAM228B, FAM47E-STBD1, FANCA, FANCD2, FANCG, FANCI, FBRSL1, FBXL2, FBXL3, FBXL4, FHL2, FKBP7, FKRP, FKTN, FLVCR1, FMO5, FOCAD, FOXRED1, FPGS, FRYL, FUBP1, G3BP2, GALNT6, GAN, GAPVD1, GARNL3, GATAD1, GATAD2A, GATC, GBF1, GCC2, GFM1, GFPT2, GGA1, GIGYF1, GIGYF2, GIN1, GIPC1, GK5, GLB1L, GLDN, GLS, GOLGB1, GOLIM4, GOLM2, GON4L, GPAA1, GPHRA, GPR137C, GPR180, GPSM2, GRAMD1C, GRB14, GREP1, GRIPAP1, GRM4, GRN, GSN, GSTCD, GSTO2, GTF2I, GTPBP1, GTPBP10, GTSE1, GUCD1, GUF1, GULP1, GZF1, HABP4, HACL1, HAGH, HDAC1, HDAC11, HDGFL3, HDLBP, HEATR6, HERC3, HERPUD1, HEXD, HIBCH, HID1, HINT1, HIPK3, HK1, HMBS, HMMR, HMOX2, HNRNPA2B1, HPS3, HPS4, HPS5, HTRA2, HUWE1, IDH3A, IFI27L1, IFT43, IFT74, IKBKG, IKZF2, ILKAP, IMMP1L, IMPA1, INO80E, INPP5F, INTS4, INTS6, INTS7, INTS8, IPO11, IQCE, IQCH, IRAK4, IRF1, IRF7, IRF9, ISYNA1, ITGA3, ITGB1BP1, ITGB3BP, ITGB5, ITPR2, JAKMIP3, KANSL1, KANSL1L, KAT7, KATNAL2, KATNIP, KBTBD3, KCTD20, KDM1B, KDM4B, KDM4C, KDM6A, KDSR, KIAA0753, KIAA1191, KLHDC4, KLHL18, KLHL2, KLHL24, KLHL5, KNTC1, KPNA5, KRABD5, KRT15, KRTCAP3, KTN1, KXD1, KYAT1, KYNU, LAMA5, LARP4, LARP7, LBHD1, LCA5L, LCORL, LDLRAD4, LIG3, LIG4, LIN54, LMNB1, LRBA, LRP8, LRR1, LRRC20, LRRC23, LRRC51, LRRCC1, LRSAM1, LSM14A, LSR, LUC7L3, LY6E, LYPLAL1, LYRM4, MACROD1, MADD, MALRD1, MAN2C1, MANBA, MANBAL, MAP2K4, MAP3K7, MAPK11, MAPK9, MAPKAPK5, MARCHF3, MARCHF7, MAST4, MATCAP2, MBD2, MBTD1, MCTP1, MECR, MED13, MED13L, MED15, MED4, MEGF6, MEIS3, MEMO1, METTL15, METTL23, METTL25B, MGA, MGLL, MIA2, MICOS10, MIDN, MINK1, MINPP1, MIOS, MIPOL1, MKI67, MKKS, MKLN1, MKS1, MLH1, MLKL, MMS22L, MOB3C, MORF4L2, MOV10, MPPE1, MPPED2, MPZL1, MROH1, MROH6, MRPL48, MRPL55, MRPS2, MRPS31, MRRF, MSH5, MTARC1, MTCH2, MTDH, MTERF4, MTFR1, MTMR11, MTMR2, MTMR7, MTR, MTRES1, MTX2, MXD1, MYL6, MYO10, MYO18A, MYO5C, MYO9A, MYO9B, N4BP2L2, NAA16, NAA35, NAA60, NAB1, NACC2, NAE1, NAF1, NARS2, NBEAL1, NBN, NCOA3, NDUFAF6, NDUFB5, NEBL, NECAB3, NECAP2, NEDD1, NEIL2, NEK1, NEK3, NELFCD, NETO2, NF1, NFAT5, NFKBIE, NFXL1, NFYA, NFYC, NIPBL, NIPSNAP2, NLE1, NMT1, NMU, NOC3L, NOC4L, NOL10, NOL3, NOLC1, NPNT, NPRL2, NR2C1, NRCAM, NRIP1, NSD2, NSL1, NSMAF, NSUN6, NT5C, NT5C2, NTAQ1, NUB1, NUDCD3, NUDT5, NUMA1, NUP54, NUP58, NUP62CL, NUP85, NUSAP1, OASL, OAT, ODF2, OGA, OGFOD2, OGG1, OIP5, OLA1, OPLAH, OVGP1, P3H1, PAAF1, PACRGL, PAQR3, PARD3B, PARN, PARPBP, PBRM1, PCMT1, PCMTD1, PCNT, PCSK7, PDE3B, PDGFA, PDK1, PDK3, PEA15, PEX7, PFAS, PFN4, PGAP2, PGGT1B, PHAX, PHC3, PHF20L1, PHF3, PHTF2, PHYKPL, PIBF1, PIGA, PIGC, PIGF, PIGG, PIGN, PIGO, PIGX, PIK3CB, PITRM1, PKP4, PLCB4, PLCXD1, PLD3, PLEKHB2, PLEKHG2, PLEKHG3, PLOD1, PLPP1, PLPP5, PLS1, PLXNB1, PMS2, PNISR, PNKP, PNO1, PNPLA7, PNPLA8, POGZ, POLG, POLK, POLM, POLQ, POLR2D, POMK, PPCDC, PPID, PPIG, PPM1M, PPP1R11, PPP1R12A, PPP1R12B, PPP1R37, PPP1R3E, PPP1R7, PPP1R8, PPP2R2A, PPP2R3C, PPP2R5C, PPP6R3, PRC1, PRDM5, PRKAB2, PRKAG1, PRKAR1A, PRKCI, PRKDC, PRMT3, PROM2, PRPF40B, PRR13, PRXL2B, PSMA1, PTER, PTGES, PTK2, PTK2B, PTPN18, PTPN2, PTPN21, PTPRQ, PUF60, PXDN, PXYLP1, PYGB, QARS1, QKI, QRICH2, QTRT1, R3HDM2, RAB11B, RAB1A, RAB22A, RAB28, RAB29, RABGAP1L, RABGEF1, RABGGTB, RABL6, RACGAP1, RAD51AP1, RAD51C, RAD51D, RAD52, RAF1, RALGPS1, RALY, RANBP17, RANBP9, RAPGEF6, RASGRP1, RB1, RBM3, RBMXL1, RCCD1, RCOR3, RELCH, RET, RETREG3, REV3L, RFC2, RFESD, RFWD3, RGL2, RGS14, RGS19, RGS22, RHEBL1, RHOT1, RHPN1, RIC1, RIF1, RIMS2, RIN1, RMDN1, RMND1, RNASEH2C, RNF121, RNF125, RNF13, RNF170, RNF216, RNF4, RNF41, RNFT1, RPAIN, RPL23A, RPS19, RPS6KC1, RRN3, RRP12, RSBN1, RTKN, RTN2, RTTN, RUVBL1, RYK, SACK1A, SACM1L, SAMD11, SANBR, SCAMP4, SCAPER, SCLY, SCML1, SCN8A, SCUBE2, SDHC, SDK1, SDR42E1, SEC11C, SEC22C, SEC31A, SEMA3F, SEMA4B, SEMA4D, SEPTIN10, SEPTIN2, SEPTIN9, SETD5, SETMAR, SEZ6L2, SF3B1, SFXN5, SGMS1, SH2D3A, SH3BP5L, SHISA5, SHROOM1, SIDT1, SIGIRR, SIL1, SIN3A, SIPA1L1, SIPA1L2, SIRAL1, SIRT7, SLAIN1, SLC12A2, SLC12A9, SLC13A3, SLC16A14, SLC16A7, SLC20A1, SLC25A24, SLC25A46, SLC26A11, SLC26A6, SLC29A4, SLC2A13, SLC30A9, SLC37A1, SLC37A3, SLC38A10, SLC38A2, SLC38A6, SLC39A1, SLC39A4, SLC39A8, SLC3A2, SLC41A2, SLC4A10, SLC50A1, SLC66A2, SLC6A14, SLC8A1, SLMAP, SMARCA4, SMARCAD1, SMARCE1, SMC4, SMURF1, SMYD4, SNAP47, SNTB2, SNX11, SNX24, SNX30, SP2, SPAG1, SPAG5, SPATA20, SPATS2, SPDEF, SPECC1, SPG7, SPHK2, SPIN1, SPIN3, SPPL2A, SPRING1, SPTLC1, SRBD1, SRP54, SRR, SSBP4, SSH1, SSH3, ST3GAL3, ST6GALNAC2, ST7L, STAM, STAMBP, STAT2, STAT5B, STEAP3, STK11, STK26, STK38L, STK40, STX3, STX8, STXBP4, STYXL1, SUGP2, SUN1, SUPT16H, SUPT20H, SUSD1, SYCP2, SYNE1, SYNE4, SYNGAP1, SYNJ2BP-COX16, SYNRG, SYTL2, TANC1, TANGO2, TANK, TASP1, TBC1D12, TBC1D32, TBC1D5, TBCD, TBL1XR1, TCEA1, TCF3, TCTN1, TDRD5, TDRD7, TELO2, TENT2, TESK2, TET2, TET3, TEX14, TFDP1, TFDP2, TFPI, THADA, THOC1, THRAP3, THRB, THUMPD1, THUMPD2, TIAM1, TIMM23B, TKFC, TLE4, TLK1, TM7SF2, TM7SF3, TMCC1, TMED4, TMEM106C, TMEM116, TMEM126A, TMEM135, TMEM14B, TMEM161B, TMEM177, TMEM179B, TMEM182, TMEM218, TMEM254, TMEM267, TMEM40, TMEM50B, TMEM63A, TMPRSS2, TMTC3, TNIP1, TNK2, TNRC6A, TOGARAM1, TOM1L2, TOP6BL, TP53BP2, TPCN2, TPD52, TPK1, TPRA1, TPST1, TRAF3, TRAIP, TRAPPC6B, TRIM37, TRIM5, TRIO, TRIQK, TRIT1, TRMT10B, TRMT11, TRMT2A, TRMT2B, TRNT1, TSEN15, TSG101, TSGA10, TSLIG1, TSR1, TSTD2, TTC13, TTC23, TTC27, TTC39A, TTC7A, TTC7B, TTF1, TTL, TXNL4A, TXNRD1, TYK2, UBE2D1, UBE2D2, UBE2D4, UBE2E1, UBE2Q2, UBE2Z, UBE3D, UBIAD1, UBL7, UBR1, UBR4, UBXN11, UBXN2A, UBXN8, UGP2, UNK, UPF2, UPF3B, USE1, USF3, USP14, USP24, USP28, USP33, USP37, USP45, USP48, USP53, UVRAG, VAMP7, VARS2, VDR, VEPH1, VEZT, VLDLR, VMP1, VPS29, VPS4B, VPS50, VPS8, VRK3, VSIG10, WASHC3, WASHC5, WDFY1, WDFY3, WDPCP, WDR26, WDR35, WDR54, WDR62, WDSUB1, WFDC2, WHRN, WNK2, XPO1, XPO6, XRCC3, XRRA1, YAF2, YARS1, YDJC, ZBTB17, ZBTB25, ZC3H13, ZC3H18, ZCCHC10, ZCCHC17, ZCWPW1, ZDBF2, ZDHHC12, ZDHHC20, ZDHHC23, ZDHHC24, ZFAND3, ZFAND4, ZFAT, ZFC3H1, ZFP1, ZFX, ZFYVE21, ZGRF1, ZHX1, ZHX3, ZMYM1, ZMYM5, ZMYM6, ZNF133, ZNF17, ZNF207, ZNF226, ZNF251, ZNF257, ZNF26, ZNF274, ZNF292, ZNF320, ZNF326, ZNF384, ZNF430, ZNF431, ZNF433, ZNF445, ZNF487, ZNF530, ZNF548, ZNF559, ZNF559-ZNF177, ZNF562, ZNF566, ZNF569, ZNF592, ZNF600, ZNF615, ZNF619, ZNF621, ZNF627, ZNF638, ZNF669, ZNF696, ZNF701, ZNF707, ZNF708, ZNF721, ZNF776, ZNF793, ZNF81, ZNF814, ZNF821, ZNF852, ZNF862, ZNF875, ZNF92, ZNG1A, ZNG1F, ZNHIT6, ZSCAN25, ZSCAN31, ZSCAN32, ZWINT, ZZEF1

Column: CAS-116-2750-s003.xlsx-C_Overlap_AS_circCDYL_hnRNPL-Gene_name
Genes (1224): ABCB9, ABHD10, ABHD18, ABHD3, ABI2, ABITRAM, ABLIM1, ABRAXAS1, ACACB, ACAD10, ACAD8, ACBD3, ACD, ACOX3, ACSS2, ACTR3B, ACVR1B, ADAM15, ADAM32, ADAMTS13, ADCY1, ADGRA2, ADK, ADSL, AFDN, AFG1L, AGBL2, AHCTF1, AHI1, AHSA1, AK2, AK7, AK9, AKAP10, AKAP17A, ALDH1B1, ALKBH6, AMD1, AMN1, AMOT, ANAPC10, ANAPC15, ANAPC16, ANK1, ANK3, ANKAR, ANKEF1, ANKIB1, ANKMY1, ANKRD11, ANKRD13C, ANKRD26, ANKRD34B, ANKRD36, ANKRD36B, ANKRD52, ANKS3, ANXA2, AP1G1, AP1M2, APC, APPL1, AREL1, ARFGEF2, ARHGAP8, ARHGEF10L, ARHGEF7, ARHGEF9, ARIH1, ARIH2, ARL15, ARMC10, ARMCX2, ARRB2, ARV1, ASCC1, ASCC2, ASXL1, ATAD2, ATAD3B, ATG13, ATG7, ATG9A, ATL2, ATOX1, ATP2A1, ATP2C1, ATP5F1B, ATP6AP1, ATR, ATXN7L2, AZI2, BAG1, BANP, BAZ2B, BBIP1, BBS4, BBX, BCAS3, BCAT2, BCL2L11, BCL2L13, BCL2L2-PABPN1, BCS1L, BDH1, BDP1, BECN1, BIN3, BIRC5, BKGD, BLOC1S6, BLTP3B, BLVRB, BMP7, BNIPL, BOLA2-SMG1P6, BORA, BRCC3, BRD10, BRD7, BRF1, BRI3, BRIP1, BROX, BTBD9, BTD, BTG3, C11orf58, C2CD2L, C2CD5, C2orf42, C2orf92, CACNA1H, CADM1, CADPS2, CALU, CAMK2B, CAMK2G, CAMKK1, CAMLG, CAMSAP2, CANT1, CARD14, CARD8, CARF, CARHSP1, CARNMT1, CASD1, CASP3, CASP8AP2, CATSPERB, CATSPERG, CBY1, CCDC15, CCDC150, CCDC191, CCDC7, CCDC78, CCDC83, CCDC91, CCDC93, CCHCR1, CCNJ, CCNL2, CCNYL1, CCSER1, CD151, CD320, CDADC1, CDC14B, CDC25A, CDC42BPA, CDC42BPG, CDC7, CDCA7, CDH26, CDK20, CDK5RAP2, CDPF1, CDYL, CENPE, CENPK, CENPM, CENPX, CEP162, CEP164, CEP170, CEP20, CEP290, CEP350, CEP44, CEP57, CEP57L1, CEP70, CEP76, CERCAM, CFAP20DC, CHAF1A, CHD9, CHEK2, CHFR, CHM, CHPF2, CHST8, CHTOP, CIAO3, CILK1, CIMAP3, CNOT10, CNOT2, CNOT8, COA8, COG5, COG6, COL11A2, COL9A3, COMMD3, COMMD9, COP1, COPS7B, COQ5, CPNE1, CPS1, CREB1, CREB3L4, CRELD1, CREM, CROCC, CRTC1, CSNK1D, CSNK1E, CSPP1, CTC1, CTDSPL2, CTNND1, CTNS, CUL1, CUL5, CUL7, CUX1, CWF19L1, CXXC1, CXXC5, CYBC1, CYLD, CYP20A1, CYRIB, DAG1, DBI, DBN1, DBNL, DCAF15, DCAF16, DCAF5, DCLRE1C, DCP2, DCUN1D4, DDHD1, DDIAS, DDX17, DDX43, DDX5, DDX50, DDX55, DDX6, DECR1, DEMA1, DENND10, DENND3, DENND4A, DEPDC1B, DEPDC4, DERL1, DESI1, DGKD, DGKH, DHRS11, DHRS12, DHRSX, DHTKD1, DHX29, DHX35, DHX57, DIAPH2, DLG1, DMKN, DNAH14, DNAJA3, DNAJB14, DNAJB6, DNAJC19, DNAJC4, DNASE1L1, DNMT1, DNMT3A, DOC2A, DOK7, DPAGT1, DPCD, DPF2, DPH5, DPP8, DPP9, DPY19L1, DPY19L3, DRAM1, DRC10, DRC4, DRC8, DSE, DYM, DYRK1A, E2F7, ECHDC1, ECSIT, EDC3, EDRF1, EEF1D, EEF2KMT, EFHC1, EIF2AK4, EIF2D, EIF3H, EIF4A1, EIF4G1, ELMOD3, ELP4, EMC3, EMID1, ENOSF1, ENPEP, ENPP1, ENTPD6, EPB41, EPB41L1, EPS8L1, EPS8L2, ERBIN, ERCC1, ERCC6, ERMARD, ERN1, ESCO2, ETHE1, EXD2, EXO5, EXOC2, EXOSC3, EXOSC8, F3, FAHD1, FAM114A2, FAM177A1, FAM184A, FAM193A, FAM204A, FAM227B, FAM228B, FAM47E-STBD1, FANCA, FANCD2, FANCG, FANCI, FBRSL1, FBXL2, FBXL3, FBXL4, FHL2, FKBP7, FKRP, FKTN, FLVCR1, FMO5, FOCAD, FOXRED1, FPGS, FRYL, FUBP1, G3BP2, GALNT6, GAN, GAPVD1, GARNL3, GATAD1, GATAD2A, GATC, GBF1, GCC2, GFM1, GFPT2, GGA1, GIGYF1, GIGYF2, GIN1, GIPC1, GK5, GLB1L, GLDN, GLS, GOLGB1, GOLIM4, GOLM2, GON4L, GPAA1, GPHRA, GPR137C, GPR180, GPSM2, GRAMD1C, GRB14, GREP1, GRIPAP1, GRM4, GRN, GSN, GSTCD, GSTO2, GTF2I, GTPBP1, GTPBP10, GTSE1, GUCD1, GUF1, GULP1, GZF1, HABP4, HACL1, HAGH, HDAC1, HDAC11, HDGFL3, HDLBP, HEATR6, HERC3, HERPUD1, HEXD, HIBCH, HID1, HINT1, HIPK3, HK1, HMBS, HMMR, HMOX2, HNRNPA2B1, HPS3, HPS4, HPS5, HTRA2, HUWE1, IDH3A, IFI27L1, IFT43, IFT74, IKBKG, IKZF2, ILKAP, IMMP1L, IMPA1, INO80E, INPP5F, INTS4, INTS6, INTS7, INTS8, IPO11, IQCE, IQCH, IRAK4, IRF1, IRF7, IRF9, ISYNA1, ITGA3, ITGB1BP1, ITGB3BP, ITGB5, ITPR2, JAKMIP3, KANSL1, KANSL1L, KAT7, KATNAL2, KATNIP, KBTBD3, KCTD20, KDM1B, KDM4B, KDM4C, KDM6A, KDSR, KIAA0753, KIAA1191, KLHDC4, KLHL18, KLHL2, KLHL24, KLHL5, KNTC1, KPNA5, KRABD5, KRT15, KRTCAP3, KTN1, KXD1, KYAT1, KYNU, LAMA5, LARP4, LARP7, LBHD1, LCA5L, LCORL, LDLRAD4, LIG3, LIG4, LIN54, LMNB1, LRBA, LRP8, LRR1, LRRC20, LRRC23, LRRC51, LRRCC1, LRSAM1, LSM14A, LSR, LUC7L3, LY6E, LYPLAL1, LYRM4, MACROD1, MADD, MALRD1, MAN2C1, MANBA, MANBAL, MAP2K4, MAP3K7, MAPK11, MAPK9, MAPKAPK5, MARCHF3, MARCHF7, MAST4, MATCAP2, MBD2, MBTD1, MCTP1, MECR, MED13, MED13L, MED15, MED4, MEF2B, MEGF6, MEIS3, MEMO1, METTL15, METTL23, METTL25B, MGA, MGLL, MIA2, MICOS10, MIDN, MINK1, MINPP1, MIOS, MIPOL1, MKI67, MKKS, MKLN1, MKS1, MLH1, MLKL, MMS22L, MOB3C, MORF4L2, MOV10, MPPE1, MPPED2, MPZL1, MROH1, MROH6, MRPL48, MRPL55, MRPS2, MRPS31, MRRF, MSANTD3-TMEFF1, MSH5, MTARC1, MTCH2, MTDH, MTERF4, MTFR1, MTMR11, MTMR2, MTMR7, MTR, MTRES1, MTX2, MXD1, MYL6, MYO10, MYO18A, MYO5C, MYO9A, MYO9B, N4BP2L2, NAA16, NAA35, NAA60, NAB1, NACC2, NAE1, NAF1, NARS2, NBEAL1, NBN, NCOA3, NDUFAF6, NDUFB5, NEBL, NECAB3, NECAP2, NEDD1, NEIL2, NEK1, NEK3, NELFCD, NETO2, NF1, NFAT5, NFKBIE, NFXL1, NFYA, NFYC, NIPBL, NIPSNAP2, NLE1, NMT1, NMU, NOC3L, NOC4L, NOL10, NOL3, NOLC1, NPNT, NPRL2, NR2C1, NRCAM, NRIP1, NSD2, NSL1, NSMAF, NSUN6, NT5C, NT5C2, NTAQ1, NUB1, NUDCD3, NUDT5, NUMA1, NUP54, NUP58, NUP62CL, NUP85, NUSAP1, OASL, OAT, ODF2, OGA, OGFOD2, OGG1, OIP5, OLA1, OPLAH, OVGP1, P3H1, PAAF1, PACRGL, PAQR3, PARD3B, PARN, PARPBP, PBRM1, PCMT1, PCMTD1, PCNT, PCSK7, PDE3B, PDGFA, PDK1, PDK3, PEA15, PEX7, PFAS, PFN4, PGAP2, PGGT1B, PHAX, PHC3, PHF20L1, PHF3, PHTF2, PHYKPL, PIBF1, PIGA, PIGC, PIGF, PIGG, PIGN, PIGO, PIGX, PIK3CB, PITRM1, PKP4, PLCB4, PLCXD1, PLD3, PLEKHB2, PLEKHG2, PLEKHG3, PLOD1, PLPP1, PLPP5, PLS1, PLXNB1, PMS2, PNISR, PNKP, PNO1, PNPLA7, PNPLA8, POGZ, POLG, POLK, POLM, POLQ, POLR2D, POLR2J3, POMK, PPCDC, PPID, PPIG, PPM1M, PPP1R11, PPP1R12A, PPP1R12B, PPP1R37, PPP1R3E, PPP1R7, PPP1R8, PPP2R2A, PPP2R3C, PPP2R5C, PPP6R3, PRC1, PRDM5, PRKAB2, PRKAG1, PRKAR1A, PRKCI, PRKDC, PRMT3, PROM2, PRPF40B, PRR13, PRXL2B, PSMA1, PTER, PTGES, PTK2, PTK2B, PTPN18, PTPN2, PTPN21, PTPRQ, PUF60, PXDN, PXYLP1, PYGB, QARS1, QKI, QRICH2, QTRT1, R3HDM2, RAB11B, RAB1A, RAB22A, RAB28, RAB29, RABGAP1L, RABGEF1, RABGGTB, RABL6, RACGAP1, RAD51AP1, RAD51C, RAD51D, RAD52, RAF1, RALGPS1, RALY, RANBP17, RANBP9, RAPGEF6, RASGRP1, RB1, RBM3, RBMXL1, RCCD1, RCOR3, RELCH, RET, RETREG3, REV3L, RFC2, RFESD, RFWD3, RGL2, RGS14, RGS19, RGS22, RHEBL1, RHOT1, RHPN1, RIC1, RIF1, RIMS2, RIN1, RMDN1, RMND1, RNASEH2C, RNF121, RNF125, RNF13, RNF170, RNF216, RNF4, RNF41, RNFT1, RPAIN, RPL23A, RPS19, RPS6KC1, RRN3, RRP12, RSBN1, RTKN, RTN2, RTTN, RUVBL1, RYK, SACK1A, SACM1L, SAMD11, SANBR, SCAMP4, SCAPER, SCLY, SCML1, SCN8A, SCUBE2, SDHC, SDK1, SDR42E1, SEC11C, SEC22C, SEC31A, SEMA3F, SEMA4B, SEMA4D, SEPTIN10, SEPTIN2, SEPTIN9, SETD5, SETMAR, SEZ6L2, SF3B1, SFXN5, SGMS1, SH2D3A, SH3BP5L, SHISA5, SHROOM1, SIDT1, SIGIRR, SIL1, SIN3A, SIPA1L1, SIPA1L2, SIRAL1, SIRT7, SLAIN1, SLC12A2, SLC12A9, SLC13A3, SLC16A14, SLC16A7, SLC20A1, SLC25A24, SLC25A46, SLC26A11, SLC26A6, SLC29A4, SLC2A13, SLC30A9, SLC37A1, SLC37A3, SLC38A10, SLC38A2, SLC38A6, SLC39A1, SLC39A4, SLC39A8, SLC3A2, SLC41A2, SLC4A10, SLC50A1, SLC66A2, SLC6A14, SLC8A1, SLMAP, SMARCA4, SMARCAD1, SMARCE1, SMC4, SMURF1, SMYD4, SNAP47, SNTB2, SNX11, SNX24, SNX30, SP2, SPAG1, SPAG5, SPATA20, SPATS2, SPDEF, SPECC1, SPG7, SPHK2, SPIN1, SPIN3, SPPL2A, SPRING1, SPTLC1, SRBD1, SRP54, SRR, SSBP4, SSH1, SSH3, ST3GAL3, ST6GALNAC2, ST7L, STAM, STAMBP, STAT2, STAT5B, STEAP3, STK11, STK26, STK38L, STK40, STX3, STX8, STXBP4, STYXL1, SUGP2, SUN1, SUPT16H, SUPT20H, SUSD1, SYCP2, SYNE1, SYNE4, SYNGAP1, SYNJ2BP-COX16, SYNRG, SYTL2, TANC1, TANGO2, TANK, TASP1, TBC1D12, TBC1D32, TBC1D5, TBCD, TBL1XR1, TCEA1, TCF3, TCTN1, TDRD5, TDRD7, TELO2, TENT2, TESK2, TET2, TET3, TEX14, TFDP1, TFDP2, TFPI, THADA, THOC1, THRAP3, THRB, THUMPD1, THUMPD2, TIAM1, TIMM23B, TKFC, TLE4, TLK1, TM7SF2, TM7SF3, TMCC1, TMED4, TMEM106C, TMEM116, TMEM126A, TMEM135, TMEM14B, TMEM161B, TMEM177, TMEM179B, TMEM182, TMEM218, TMEM254, TMEM267, TMEM40, TMEM50B, TMEM63A, TMPRSS2, TMTC3, TNIP1, TNK2, TNRC6A, TOGARAM1, TOM1L2, TOP6BL, TP53BP2, TPCN2, TPD52, TPK1, TPRA1, TPST1, TRAF3, TRAIP, TRAPPC6B, TRIM37, TRIM5, TRIO, TRIQK, TRIT1, TRMT10B, TRMT11, TRMT2A, TRMT2B, TRNT1, TSEN15, TSG101, TSGA10, TSLIG1, TSR1, TSTD2, TTC13, TTC23, TTC27, TTC39A, TTC7A, TTC7B, TTF1, TTL, TXNL4A, TXNRD1, TYK2, UBE2D1, UBE2D2, UBE2D4, UBE2E1, UBE2Q2, UBE2Z, UBE3D, UBIAD1, UBL7, UBR1, UBR4, UBXN11, UBXN2A, UBXN8, UGP2, UNK, UPF2, UPF3B, USE1, USF3, USP14, USP24, USP28, USP33, USP37, USP45, USP48, USP53, UVRAG, VAMP7, VARS2, VDR, VEPH1, VEZT, VLDLR, VMP1, VPS29, VPS4B, VPS50, VPS8, VRK3, VSIG10, WASHC3, WASHC5, WDFY1, WDFY3, WDPCP, WDR26, WDR35, WDR54, WDR62, WDSUB1, WFDC2, WHRN, WNK2, XPO1, XPO6, XRCC3, XRRA1, YAF2, YARS1, YDJC, ZBTB17, ZBTB25, ZC3H13, ZC3H18, ZCCHC10, ZCCHC17, ZCWPW1, ZDBF2, ZDHHC12, ZDHHC20, ZDHHC23, ZDHHC24, ZFAND3, ZFAND4, ZFAT, ZFC3H1, ZFP1, ZFX, ZFYVE21, ZGRF1, ZHX1, ZHX3, ZMYM1, ZMYM5, ZMYM6, ZNF133, ZNF17, ZNF207, ZNF226, ZNF251, ZNF257, ZNF26, ZNF274, ZNF292, ZNF320, ZNF326, ZNF384, ZNF430, ZNF431, ZNF433, ZNF445, ZNF487, ZNF530, ZNF548, ZNF559, ZNF559-ZNF177, ZNF562, ZNF566, ZNF569, ZNF592, ZNF600, ZNF615, ZNF619, ZNF621, ZNF627, ZNF638, ZNF669, ZNF696, ZNF701, ZNF707, ZNF708, ZNF721, ZNF776, ZNF793, ZNF81, ZNF814, ZNF821, ZNF852, ZNF862, ZNF875, ZNF92, ZNG1A, ZNG1F, ZNHIT6, ZSCAN25, ZSCAN31, ZSCAN32, ZWINT, ZZEF1

Column: CAS-116-2750-s003.xlsx-E_IsoSwitch_overlap-Unnamed_2
Genes (119): AGO2, APC, ATXN3, BCL2L2-PABPN1, BRPF1, C5orf24, CAPZA1, CARM1, CCNY, CCSAP, CEP128, CPD, CTNNA1, CYLD, DAG1, DENND4A, DEPDC5, DERA, DKK1, DNAJC19, DNAJC4, DOLPP1, DTNA, ECHDC1, EDC4, ELMO3, ELP3, ENOX2, EPHA1, ERCC5, FANCA, FNTA, FOXP1, GALK1, GANAB, GLB1, GLMP, GMPR2, GOSR1, GTF2E1, HAUS6, HERPUD1, IFT56, IMPDH1, IRF9, ITSN1, JADE1, KLHL24, LMF2, MAD2L1, MAGED2, MATCAP1, MKS1, MLST8, MRPL23, MTFR1, MYCBP, NCAPD2, NDUFAF6, NFE2L3, NOL12, NPC1, NPEPPS, NSMCE4A, NUMA1, OAZ2, OSTM1, PCBD2, PDCD4, PDCD6IP, PDSS1, PGM3, PIGN, PKNOX1, PLCG1, PMP22, POMT2, PRRC2A, PSME3IP1, PWWP3A, QTMAN, RBBP4, RBIS, RBL2, RINL, RUFY3, SELENOF, SETMAR, SHANK2, SHCBP1, SLC16A7, SLC25A19, SLC2A11, SRSF10, STXBP2, SUGP1, SYPL1, TAFAZZIN, TAOK1, TBC1D5, THAP10, THAP7, THBS1, TIPIN, TM7SF2, TMEM106C, TMEM177, TMEM230, TTC39A, TXNRD2, TYRO3, UEVLD, USP4, UTP18, VKORC1, YIF1A, ZHX1, ZNF584, ZP3
